Gene lists read by software from the paper's tables and supplementary files (Rummagene). Names were converted to human gene symbols, whatever the organism studied; row order is not kept.

Genes (57): ACYP1 ALDH7A1 AP1S1 CBY2 CCDC70 CCER1 CCL17 CD247 CDCA7 CLDN19 CLN6 DCD DHRSX DNAJB2 EDC3 EMG1 ESRRA EXOSC8 FAM194C FFAR2 FHIT GOPC GPX2 GRIA2 HLA-DRA IFI6 KIAA1191 LARP1B MTG1 NCALD P2RX5 PDPK1 PHTF2 PSAT1 RALGPS1 RETN RPS6KA6 SLC30A5 SLC3A2 SLX1B SPRY2 STK36 SUCLG2 TAFA5 THAP4 TMCO4 TMEM18 TMEM200A TMX3 TRH TRNAU1AP TUT7 UBE2S VRK3 WDR1 ZAP70 ZNF740
Column: Table2.XLSX-Genes_unique_interaction-List_ofproteins_genes_with_unique_interactions_in_each_stage-specific_correlation_network
Caption: identities of proteins with unique interactions in each grade-specific network are presented in Table **S2**  Click here for additional data file

Genes (87): ACRV1 ACYP1 ANKS6 AP1S1 ATP5F1B BRICD5 C1orf162 CALML5 CBY2 CCDC70 CCER1 CCND2 CDCA7 CEP89 CLDN19 CLN6 CRYM DCD DHRSX DNAJB2 DNAJB8 EDC3 EMG1 EPS8L3 ESRRA EXOSC8 FAM194C FBLN5 FDCSP FFAR2 FHIT GIN1 GOPC GRIA2 GSKIP HLA-DRA IARS2 IFI6 ING4 ITM2B JADE1 KCNAB2 LARP1B MAP3K3 MAP3K7CL MRPS27 NAALADL2 NCALD P2RX5 PAH PHTF2 PIKFYVE PLXDC2 PPP1R8 PSAT1 RABL6 RALGPS1 REM1 RETN RPAIN RPS6KA6 RSRP1 SEC31A SFMBT1 SLC25A26 SLC30A5 SLC7A9 SLX1B SPATA19 SPRY2 STK36 SUCLG2 TAFA5 THAP4 TLL1 TMCO4 TMEM18 TMEM200A TRAM1 TRH TRNAU1AP TUT7 UBE2S UPP2 VANGL1 VRK3 ZAP70
Column: Table2.XLSX-Genes_unique_interaction-Unnamed_1
Caption: identities of proteins with unique interactions in each grade-specific network are presented in Table **S2**  Click here for additional data file

Genes (59): ADAM2 AP1S1 ATP5F1B C1orf162 CALML5 CCDC70 CCER1 CLDN19 CLN6 CRYM DCD DHRSX EPS8L3 ESRRA EXOSC8 FDCSP FHIT GPX2 GRIA2 GSKIP HLA-DRA IARS2 ITM2B JADE1 KCNAB2 KIAA1191 LARP1B MRPS27 NCALD NME7 PHTF2 PLXDC2 PON3 PPP1R8 RALGPS1 RIC8A RPS6KA6 SEC31A SLC30A5 SLC3A2 SLX1B SNX21 SPATA19 STK36 SUCLG2 TAFA5 TLL1 TMCO4 TMEM200A TMX3 TRAM1 TRH TRNAU1AP TUBG1 TUT7 UPP2 VANGL1 VRK3 ZBTB35
Column: Table2.XLSX-Genes_unique_interaction-Unnamed_2
Caption: identities of proteins with unique interactions in each grade-specific network are presented in Table **S2**  Click here for additional data file

Genes (51): ACTL6B ASPA C11orf87 CABP1 CACNG3 CAMK1G CCK CXCL14 DDN EGR4 EIF1AY FBXL16 GABRA1 GABRA5 GABRB2 GABRD GABRG2 GJB6 GPR22 HCN1 KCNV1 LGI3 MAL2 MAP4 NEFL NRXN3 OGDHL OLFM3 PDYN RAB3C RGS4 RPS4Y1 RSPO2 SCN3B SLC17A7 SLC60A1 SLC6A15 SLITRK4 STMN2 STYK1 SV2B SYT1 TESPA1 TRHDE UBE2QL1 UNC13C USP9Y VSNL1 WIF1 ZFY ZNF385B
Column: Table2.XLSX-Genes_unique_interaction-Unnamed_5
Caption: identities of proteins with unique interactions in each grade-specific network are presented in Table **S2**  Click here for additional data file

Genes (58): C11orf87 CABP1 CACNG3 CAMK1G CCK CHI3L1 CXCL14 DDN EGFR EGR4 EIF1AY FBXL16 GABRA1 GABRA5 GABRB2 GABRD GABRG2 GJB6 GPR22 HCN1 IRX2 KCNV1 MAL2 MAP4 MET NDC80 NEFL NKAIN4 NRXN3 OGDHL OLFM3 PDPN RAB3C RGS4 RPS4Y1 RRM2 RSPO2 SCN3B SFRP2 SLC17A7 SLC60A1 SLC6A15 SLITRK4 SOX4 STMN2 STYK1 SV2B SYT1 TESPA1 TOP2A TRHDE UBE2QL1 UNC13C USP9Y VSNL1 WIF1 ZFY ZNF385B
Column: Table2.XLSX-Genes_unique_interaction-Unnamed_6
Caption: identities of proteins with unique interactions in each grade-specific network are presented in Table **S2**  Click here for additional data file

Genes (60): ACTL6B ASPA ASPM BAG6 C11orf87 CABP1 CACNG3 CAMK1G CCK COL1A1 COL4A1 DDN EGFR EGR4 FBXL16 GABRA1 GABRA5 GABRB2 GABRD GABRG2 GJB6 GPR22 HCN1 IGFBP2 KCNV1 KLRC1 KLRC2 LGI3 MAL2 MAP4 NDC80 NEFL NRXN3 NTSR2 OGDHL OLFM3 PDPN PDYN RAB3C RGS4 RRM2 RSPO2 SCN3B SLC17A7 SLC60A1 SLC6A15 SLITRK4 SOX4 STMN2 STYK1 SV2B SYT1 TESPA1 TOP2A TRHDE UBE2QL1 UNC13C VSNL1 WIF1 ZNF385B
Column: Table2.XLSX-Genes_unique_interaction-Unnamed_7
Caption: identities of proteins with unique interactions in each grade-specific network are presented in Table **S2**  Click here for additional data file

Genes (64): ACTL6B ASPA ASPM C11orf87 C6orf47 CABP1 CACNG3 CAMK1G CCK COL1A1 COL4A1 DDN EGFR EGR4 EIF1AY FBXL16 GABRA1 GABRA5 GABRB2 GABRD GABRG2 GJB6 GPR22 HCN1 IGFBP2 KCNV1 KLRC1 KLRC2 LGI3 MAL2 MAP4 NDC80 NEFL NRXN3 NTSR2 OGDHL OLFM3 PDPN PDYN RAB3C RGS4 RPS4Y1 RRM2 RSPO2 SCN3B SLC17A7 SLC60A1 SLC6A15 SLITRK4 SOX4 STMN2 STYK1 SV2B SYT1 TESPA1 TOP2A TRHDE UBE2QL1 UNC13C USP9Y VSNL1 WIF1 ZFY ZNF385B
Column: Table2.XLSX-Genes_unique_interaction-Unnamed_8
Caption: identities of proteins with unique interactions in each grade-specific network are presented in Table **S2**  Click here for additional data file

Genes (15): ACSL6 CLCA4 COL10A1 DPP10 EREG GREM1 IGF2BP3 MAGEA3 MAGEA6 MS4A12 MUC4 PLA2G4A TCN1 UTY WIF1
Column: Table2.XLSX-Genes_unique_interaction-Unnamed_11
Caption: identities of proteins with unique interactions in each grade-specific network are presented in Table **S2**  Click here for additional data file

Genes (47): ACSL6 CLCA1 CNTN3 COL10A1 CXCL5 DEFA5 ENPP3 EREG FAM3B FREM2 FZD10 GNG4 GREM1 HEPACAM2 IGF2BP3 IL33 LGR5 LYZ MAGEA3 MAGEA6 MAP7D2 MUC4 PAH PCP4 PCSK1 PLA2G4A RASGEF1A REG1B REG3A REG4 RNF182 SBSPON SI SLC26A3 SLC35D3 SLITRK6 ST6GAL2 TCN1 TNFRSF19 TRPM6 UGT2A3 USP9Y UTY WIF1 WT1 ZFY ZIC2
Column: Table2.XLSX-Genes_unique_interaction-Unnamed_12
Caption: identities of proteins with unique interactions in each grade-specific network are presented in Table **S2**  Click here for additional data file

Genes (39): ACSL6 CLCA1 CLCA4 CYP4X1 DEFA5 DPP10 DUOX2 ENPP3 EPHB1 FOXP2 FREM2 GABRB2 GNG4 HEPACAM2 LGR5 MS4A12 MUC4 NPTX2 OLFM4 PCP4 PKIB PLA2G4A PRAC1 PTPN20 REG3A REG4 SBSPON SDR16C5 SI SLC26A3 SLC35D3 ST6GAL2 TNFRSF19 TRPM6 UGT2A3 USP9Y UTY WIF1 ZFY
Column: Table2.XLSX-Genes_unique_interaction-Unnamed_13
Caption: identities of proteins with unique interactions in each grade-specific network are presented in Table **S2**  Click here for additional data file

Paper: PMC5394169
